Source: Rummagene, which extracts columns of genes from supplementary tables. Genes are given as human symbols even where the study used another organism, and not in the table's order.

Genes (18): BHLHE40, BHLHE41, BMAL1, BMAL2, CLOCK, CRY1, CRY2, CSNK1E, DBP, NFIL3, NPAS2, NR1D1, PER1, PER2, PER3, RORA, TIMELESS, TIPIN
Column: pone.0009259.s007.xls-Table_S5-Unnamed_1
Caption: 8. SNPs within these genes were selected using the International HapMap database (www.hapmap.org) (see **Table S5**)  List of genotyped circadian SNPs in the current study. The variant information is from the NCBI dbSNP BUILD 125 and 129 (http://www.ncbi.nlm.nih.gov/).(0.03 MB XLS)  Click here for additional data file

Genes (17): BHLHE40, BHLHE41, BMAL1, BMAL2, CLOCK, CRY1, CRY2, CSNK1E, DBP, NFIL3, NR1D1, PER1, PER2, PER3, RORA, TIMELESS, TIPIN
Column: pone.0009259.s004.xls-Table_S2-Table_S2_Complete_results_for_analysis_between_depressive_disorder_and_SNPs_of_the_circadian_clock_genes_in_males_from_Finnish_population; pone.0009259.s003.xls-Table_S1-Table_S1_Complete_results_for_analysis_between_depressive_disorder_and_SNPs_of_the_circadian_clock_genes_in_females_from_Finnish_population
Caption: and linkage disequilibrium (LD) patterns for all genotyped genes are available in Tables S1, **S2**  Complete results for analysis between depressive disorder and SNPs of the circadian clock genes in males from Finnish population. aSNPs yielding permutated pointwise p-values, bold are SNPs having the p-values < 0.05 in the single-locus analyses. bAlleles: Major/Minor. D+, patients with depression. D-, controls (no depression). D+EMA+, depressed patients with early morning awakening. D-EMA-, controls without early morning awakening. D+FAT+, depressed patients with fatigue. D-FAT-, controls without fatigue. *SNP indicated permutation-based corrected empirical P-value (P<0.05) over the model D+EMA+ vs. D-EMA-.(0.04 MB XLS)  Click here for additional data file

Genes (11): BMAL1, CLOCK, CRY1, NFIL3, NPAS2, NR1D1, PER1, PER2, RORA, TIMELESS, TIPIN
Column: pone.0009259.s005.xls-Table_S3-Unnamed_0
Caption: linkage disequilibrium (LD) patterns for all genotyped genes are available in Tables S1, S2, **S3**  Results from association analysis of Global Seasonality Score (GSS) with the sample of depressed females and males. SNPs yielding suggestive P-values (P<0.05). Alleles: Major/Minor. β = Regression coefficient. P-values for the GSS factor 1 and factor 2 were generated using the linear regression model including age and affection status as covariates.(0.02 MB XLS)  Click here for additional data file

Paper: PMC2823770
